Paper: PMC12841959
Gene lists read by software from the paper's tables and supplementary files (Rummagene). Names were converted to human gene symbols, whatever the organism studied; row order is not kept.

Column: jcm-15-00846.nxml-Table_1-Alias
Genes (10): ANGPTL4, MPO, IL6, FGF21, HGF, LEP, GDF15, ICAM1, IL10, IL18
